Source: Rummagene, which extracts columns of genes from supplementary tables. Genes are given as human symbols even where the study used another organism, and not in the table's order.

Genes (61): ABHD1 AEN ANPEP ANXA2 BAX BCL2L1 BCL2L15 BZW2 CAPG CDKN1A CKAP4 CLEC4D CRTAC1 CRYAB DRAM1 DUSP15 FOSL1 HBEGF HIVEP3 HOPX ICAM1 ID3 IFI44L IFI6 IFIT2 IFIT3 IL15RA IL18BP ISG15 ISG20 LGALS3BP MAFF MARCKSL1 MST1R P4HA2 PARM1 PLAUR PML PPIC RARRES1 RELB RSAD2 S100A8 S100A9 SDS SERPINE1 SERPINH1 SGK1 SLC51A SLCO4A1 SPP1 SYNPO TCIRG1 TIGAR TMEM176B TNFRSF12A TOMM34 TREM1 UBA7 USP18 XAF1
Column: jvi.00415-23-s0003.xlsx-Liver_-_2_dpi_4_dpi-Supplementary_Table_4

Genes (217): AADAT ABCA10 ABHD14B ACAD10 ACAD8 ACADL ACAT1 ACP6 ACSM3 ACSS2 ACSS3 ADHFE1 AFMID AIF1 AIF1L AKR1C3 ALB ALDH1A1 ALDH1L1 ALDH6A1 ANO1 AOX1 APBB3 AQP8 ARHGEF26 AS3MT ASPH ATP11C ATP8B3 BBOX1 BCO1 BCO2 C1QTNF12 CA3 CABYR CALCOCO1 CAT CCNI CD5L CD82 CD99 CERS6 CFD CHIA CILK1 CIMIP4 CMBL COL18A1 COPZ2 CRIP3 CSAD CUX2 CYP2E1 DAO DBP DECR1 DHCR24 DHCR7 DIO1 DLEC1 DNAJC12 DPYD DUSP26 EBP EGFL8 ERI2 ETNPPL EXTL1 F12 FADS1 FADS2 FAM107B FBN3 FDPS FGF12 FGGY FH FMO1 FN3K FOXO4 GALNT13 GAMT GAS2 GATM GCAT GHR GLUL GLYCTK GRIK2 GRK4 GRTP1 GSAP GSTA1 HHIPL2 HIBCH HMGCS1 HRG HSD17B14 HSD17B2 HSD17B4 HYI HYKK IDH1 IDUA IFT172 IGDCC4 IGFBP2 IL6R IRF6 ITPR2 IZUMO4 JAML KAT2B KCNC4 KLF12 KMO LGR5 LIPC LRBA LRP4 LRRC23 LSS LTC4S LYG2 MAP1LC3A MBNL3 MERTK MIMS2 MMUT MPZL2 MSMO1 MYLK4 MYO9A NADSYN1 NCMAP NNT NOTUM NSDHL NUP210 NUP210L OSGIN1 PAH PANK1 PCCB PCK1 PCMTD1 PCTP PDK1 PDXP PECR PEMT PER3 PFKFB1 PHKB PLA2G2D PNPLA7 PPM1K PPP1R3C PROC PRODH2 PRR16 PRSS33 PRSS53 PSAT1 PTGR1 RAB17 RAB26 RAB40B RALGPS2 RBBP9 RENBP RGN RGS6 RHBG RMND5A RND2 ROBO1 RPS2 SC5D SCD SEBOX SELENOP SERPINA6 SH3BGRL SHBG SLC12A1 SLC13A3 SLC15A1 SLC16A10 SLC22A1 SLC2A11 SLC35D1 SLC7A9 SLCO1B3 SMIM19 SOX5 SPEF2 SPOCK1 SPRYD7 STARD4 STS STX10 SUGCT SUOX SYCP3 TCEA3 THRSP TKFC TM7SF2 TMEM220 TMEM243 TMPRSS6 TTC39C TTC9 TTPA UGT1A6 YBX2
Column: jvi.00415-23-s0003.xlsx-Liver_-_2_dpi_4_dpi-Unnamed_4

Genes (31): ALPL ATF4 BACE2 CDKN1A CLEC4E CRYAB CTSB CTSL DRAM1 FCGR1A IFI6 IFIT3 IL18BP IRF7 ISG15 ISG20 KIF5C LGALS3BP MX1 NUPR1 OAS1 PLEKHA4 PSMF1 SDC4 SERPING1 SERPINH1 SLC13A5 TNFRSF12A TREX1 USP18 XAF1
Column: jvi.00415-23-s0003.xlsx-Spleen_-_2_dpi_4_dpi-Supplementary_Table_4

Genes (17): ACTG2 ALDH1L2 ATP2A1 CD300LG CNTNAP1 HMCN2 KNG1 LGALS12 MST1 MYOM1 NLRC4 PAMR1 PROX2 RHCG SERPINA6 TNXB ULK2
Column: jvi.00415-23-s0003.xlsx-Spleen_-_2_dpi_4_dpi-Unnamed_4

Genes (111): ADAMTS4 ATF3 ATP10A ATXN3 BATF2 BCL2L15 CCL19 CD274 CD40 CDKN1A CDKN2AIP CGAS CMPK2 CMTR2 CREB3L1 CRYAB CXCL10 CXCL16 DAXX DDIT3 DNAJA1 DRAM1 DTX3L DUSP15 EIF2AK2 FAM111B FCGR1A FOSL1 FOXS1 GADD45B GBP5 GFPT2 GTF2E1 HBEGF HERC6 HSPA1A ICAM1 IDO1 IFI35 IFI44 IFI44L IFI6 IFIH1 IFIT2 IFIT3 IL15RA IL18BP IL1A IL27 IRF7 ISG15 ISG20 JUNB KIF5C LAYN LBP LGALS3BP MAFF MARCKSL1 MDM4 MEFV MICA MX1 NMI NR4A3 OAS1 OAS2 OSM OSMR PARM1 PARP12 PARP14 PARP3 PARP9 PHF11 PLAUR PLSCR1 PML PNPT1 PPA1 PTX3 RGS1 RIGI RNASEL RNF19B RNF213 RSAD2 RTP4 SERPINH1 SLCO4A1 SOD2 SPATS2L TACSTD2 TCIRG1 TEAD4 TEX14 TFPI2 TINAGL1 TMEM106A TNFRSF12A TNFSF13B TOR3A TRANK1 TREX1 UBA7 UNC13C USP18 WARS1 XAF1 ZBP1 ZNFX1
Column: jvi.00415-23-s0003.xlsx-2_dpi_-_Liver_Spleen-Supplementary_Table_4

Genes (10): ACADSB ACSF2 FOXO4 GABRG1 GRK4 GSTA1 MIMS2 PRXL2B SERPINA6 TFR2
Column: jvi.00415-23-s0003.xlsx-2_dpi_-_Liver_Spleen-Unnamed_4

Genes (24): ANXA2 CAPG CDKN1A CHI3L1 CRYAB DRAM1 FABP5 GPNMB ID1 IFI6 IFIT3 IL18BP ISG15 ISG20 LGALS3 LGALS3BP S100A8 S100A9 SERPINH1 STIP1 TMEM176A TNFRSF12A USP18 XAF1
Column: jvi.00415-23-s0003.xlsx-4_dpi_-_Liver_Spleen-Supplementary_Table_4

Genes (23): ACSS3 AFMID ALDH1L2 ATP8B3 CD5L CFD CFH COL4A6 CXCL12 DOCK11 EBF4 GATM GLUL GRIP2 HERC3 IZUMO4 LRBA MAB21L3 MPP3 MYO9A PRSS53 SERPINA6 XPC
Column: jvi.00415-23-s0003.xlsx-4_dpi_-_Liver_Spleen-Unnamed_4

Genes (988): AADAT ABAT ABCA10 ABCC11 ABCC5 ABCG2 ABHD1 ABHD14B ACAA1 ACAD10 ACAD11 ACAD8 ACADL ACADS ACADSB ACAT1 ACAT2 ACBD4 ACBD5 ACO1 ACOT9 ACOX2 ACOX3 ACP5 ACP6 ACSF2 ACSM1 ACSM3 ACSS2 ACSS3 ACTN1 ACY1 ADAM12 ADAMTS4 ADH1C ADHFE1 ADK ADM AEN AFMID AGMAT AGO2 AGXT2 AIDA AIF1 AIF1L AIFM1 AKAP12 AKR1A1 AKR1C3 AKR1D1 AKR7A2 ALAD ALAS1 ALB ALDH16A1 ALDH1A1 ALDH1L1 ALDH3A1 ALDH3A2 ALDH5A1 ALDH6A1 ALDH7A1 ALDH9A1 AMACR AMDHD1 AMIGO2 AMT ANGPTL3 ANKH ANKRD1 ANKRD12 ANKRD33B ANO1 ANPEP ANTKMT ANXA2 ANXA3 ANXA9 AOC1 AOX1 APBB3 APCDD1 APEH APOA5 AQP8 AREL1 ARFGAP3 ARHGEF26 ARL4D ARL6IP1 ARRB2 ARSG ARSK AS3MT ASAH2 ASMTL ASPDH ASPH ASS1 ATAD1 ATF3 ATP10A ATP11C ATP5MC2 ATP6V0E2 ATP8B3 ATXN10 ATXN3 AVEN B3GALT4 B4GALT5 BATF2 BAX BAZ1A BBC3 BBOX1 BCKDHA BCKDHB BCL2L1 BCL2L15 BCL3 BCL6 BCO1 BCO2 BDH2 BEX2 BMF BMP2 BNIP3L BOD1 BTG1 BTG3 BZW2 C1QTNF12 C8A C8B CA3 CA4 CA5A CABYR CALCOCO1 CALCOCO2 CALHM5 CALR CAMK2G CAPG CASP8 CAT CAVIN1 CBS CCL16 CCL19 CCN1 CCND3 CCNI CCR4 CCR7 CD22 CD274 CD40 CD5L CD82 CD99 CDH23 CDIP1 CDK5R1 CDKN1A CDKN2AIP CDO1 CDYL CEMIP CENPU CEP250 CERS4 CERS6 CFD CFLAR CGAS CHCHD10 CHDH CHIA CHIC2 CILK1 CIMIP4 CISD1 CISD3 CKAP4 CLCF1 CLDN1 CLDN3 CLEC2D CLEC4D CLYBL CMBL CMPK2 CMTR2 CNN3 CNOT9 CNP COL18A1 COLGALT2 COPZ2 COQ8A CPPED1 CPS1 CPT1B CREB3L1 CRIP3 CROT CRTAC1 CRYAB CRYBG2 CRYZ CSAD CSF1 CSF1R CSF2RB CSRNP2 CSRP3 CTSF CTSV CUX2 CXCL10 CXCL16 CXCL9 CXCR1 CXCR2 CYB5A CYP1A1 CYP2A6 CYP2E1 D2HGDH DAO DAXX DBP DCAF11 DCTPP1 DDB1 DDIT3 DECR1 DEGS1 DEGS2 DENND2A DERA DHCR24 DHCR7 DHRS1 DHRS12 DHRS7 DHTKD1 DIO1 DIO3 DISP2 DLEC1 DMAC2L DMGDH DNAJA1 DNAJA4 DNAJB1 DNAJB11 DNAJC12 DNAJC13 DOP1A DPP4 DPP9 DPYD DPYS DRAM1 DTNB DTX3L DUSP1 DUSP15 DUSP26 DUSP4 DUSP5 EBP ECH1 ECHDC3 ECHS1 ECI1 ECI2 EDN1 EEF2K EGFL8 EHD4 EHHADH EIF2AK2 ELMO1 ELP1 EMP1 ENOSF1 ENTPD5 EPB41 EPHA2 EPHX1 EPHX2 ERBB2 ERI2 ESPN ESRP2 ETFDH ETNK2 ETNPPL EXTL1 F12 F13B FADS1 FADS2 FAH FAHD2A FAM107B FAM111B FAM13A FAM149A FAM234B FAS FASN FBN3 FBP1 FBXO21 FCGR1A FDFT1 FDPS FGF12 FGFRL1 FGGY FH FITM1 FLYWCH1 FMO1 FMO3 FMO5 FN1 FN3K FNBP1 FOS FOSL1 FOXA1 FOXO4 FOXRED1 FOXS1 FTCD FTO G0S2 GABRG1 GADD45B GALM GALNT13 GALT GAMT GAR1 GARIN4 GAS2 GASK1B GATM GBP5 GCAT GCDH GCSH GDA GFPT2 GGH GHR GLS2 GLTPD2 GLUD1 GLUL GLYCTK GOLT1A GOT1 GPAM GPATCH4 GPD1 GPT2 GRIK2 GRIK4 GRINA GRK4 GRTP1 GSAP GSTA1 GSTK1 GSTT2B GSTZ1 GTF2E1 GTPBP1 HACL1 HADH HAGH HAO1 HAO2 HAVCR2 HBEGF HDAC10 HEBP1 HERC6 HEXB HGD HHIPL2 HIBADH HIBCH HIVEP3 HMGCS1 HMGCS2 HMGN5 HOPX HPD HRG HSD17B10 HSD17B11 HSD17B14 HSD17B2 HSD17B4 HSD17B6 HSD17B8 HSD3B7 HSP90B1 HSPA1A HSPA5 HSPA6 HSPH1 HYI HYKK HYOU1 ICAM1 ID3 IDH1 IDNK IDO1 IDS IDUA IFI16 IFI35 IFI44 IFI44L IFI6 IFIH1 IFIT2 IFIT3 IFITM3 IFITM5 IFNLR1 IFRD1 IFT172 IGDCC4 IGFALS IGFBP2 IGSF9 IL15RA IL18BP IL1A IL1R2 IL1RN IL27 IL6R IMMP2L INHBA IQGAP2 IRF6 IRF7 ISG15 ISG20 ISOC2 ITGB7 ITIH2 ITPR2 ITPRIP IVD IYD IZUMO4 JADE2 JAML JUN JUNB KAT2B KATNB1 KCNAB2 KCNC4 KCNJ3 KCNK1 KCNMB4 KCNN2 KIF5C KISS1R KLB KLF12 KLF4 KLHDC3 KMO KRT7 LAMA3 LAMA5 LAYN LBP LCAT LDHD LGALS3BP LGALS4 LGR5 LIF LIMCH1 LIMS2 LIPC LMF2 LRBA LRP4 LRRC23 LSS LTC4S LYG2 MACROD1 MAFF MAGED1 MANF MAOB MAP1LC3A MAP4K2 MARCHF6 MARCKSL1 MASP1 MAST3 MAT1A MBL2 MBNL3 MCCC1 MCEE MCL1 MDH2 MDM4 MEFV MERTK METAP1D METTL27 MFNG MFSD2A MGMT MGP MGST1 MICA MIF4GD MIMS2 MLKL MMAB MMACHC MMUT MNAT1 MOGAT1 MORC4 MPC2 MPP1 MPV17L MPZL2 MRAP MSMO1 MSRB1 MSRB2 MSRB3 MST1R MTCH2 MTHFD1 MTHFR MTMR4 MVD MVK MX1 MX2 MXRA8 MYBPC1 MYBPHL MYC MYLK4 MYO1B MYO5C MYO9A MYORG NAAA NADSYN1 NCF4 NCMAP NCOA7 NDRG2 NDUFB6 NDUFS7 NEIL2 NFIA NGEF NIPAL3 NIPSNAP1 NIT1 NLRX1 NMI NMRK1 NNT NOTUM NR1I3 NR4A1 NR4A2 NR4A3 NRSN2 NSDHL NT5C3A NT5E NTHL1 NUDT13 NUDT16 NUDT8 NUP210 NUP210L NXPH4 OAF OAS1 OAS2 OLR1 OSGIN1 OSM OSMR OTC P4HA2 PACSIN3 PAH PANK1 PAOX PARM1 PARP12 PARP14 PARP3 PARP9 PBLD PCCB PCK1 PCK2 PCMTD1 PCSK5 PCTP PCYOX1 PCYT2 PDE3B PDE9A PDK1 PDLIM2 PDXP PDZK1 PEBP1 PECR PEMT PER3 PEX11G PFKFB1 PFKM PGAP6 PGD PGK1 PGLYRP2 PGM1 PGRMC1 PHC2 PHF11 PHGDH PHKA2 PHKB PHYH PHYHD1 PIGZ PIK3R3 PINK1 PIPOX PKP2 PLA2G2D PLAUR PLCB2 PLEK2 PLEKHB1 PLEKHF1 PLIN5 PLSCR1 PMAIP1 PML PNPLA7 PNPO PNPT1 POC1A POLE POPDC3 POR PPA1 PPDPF PPIC PPM1K PPP1R15A PPP1R1A PPP1R3B PPP1R3C PPT2 PRDX3 PRDX6 PRELID3A PRICKLE3 PRKN PROC PROCR PRODH2 PRR16 PRSS16 PRSS33 PRSS53 PRUNE2 PRXL2A PRXL2B PSAT1 PSMB8 PSMB9 PTGR1 PTGR3 PTGS2 PTPN9 PTX3 PXMP2 QDPR QPRT RAB17 RAB26 RAB40B RACK1 RALGPS2 RAP2B RARRES1 RASSF4 RBBP9 RBM43 RCC2 RDH11 REEP6 RELB RENBP RGN RGS1 RGS10 RGS14 RGS2 RGS6 RHBG RIGI RIPK1 RIPK3 RIPK4 RMND1 RMND5A RNASE13 RNASEH2C RNASEL RND2 RNF128 RNF19B RNF213 ROBO1 RORC RPS2 RRS1 RSAD2 RTL5 RTP4 RUNX1 S100A11 S100A8 S100A9 S1PR3 SAT2 SC5D SCCPDH SCD SCHIP1 SCP2 SDC2 SDHA SDHB SDS SEBOX SEC14L2 SELENBP1 SELENOP SEMA4F SEMA4G SEPHS2 SERHL2 SERPINA6 SERPINE1 SERPINH1 SERTAD1 SETX SFXN1 SFXN5 SGK1 SGMS2 SH3BGRL SHBG SHISA5 SHMT1 SHMT2 SIDT1 SIK1 SIPA1L1 SIRT3 SLC10A1 SLC12A1 SLC13A2 SLC13A3 SLC15A1 SLC15A3 SLC16A1 SLC16A10 SLC16A11 SLC16A7 SLC17A1 SLC17A2 SLC1A5 SLC22A1 SLC25A10 SLC25A23 SLC25A4 SLC27A2 SLC27A5 SLC28A1 SLC28A2 SLC2A11 SLC2A3 SLC2A4RG SLC2A5 SLC31A1 SLC35D1 SLC39A5 SLC46A1 SLC46A3 SLC51A SLC67A1 SLC6A11 SLC7A1 SLC7A9 SLC9A7 SLCO1B3 SLCO2B1 SLCO4A1 SMARCA1 SMARCA2 SMIM19 SNAI1 SNCAIP SNTB1 SOAT1 SOCS1 SOD2 SORD SOX5 SPATA20 SPATS2L SPEF2 SPHK2 SPOCK1 SPP1 SPRYD7 SPSB1 SQLE SREBF2 SRGN ST3GAL3 ST6GALNAC6 STAG3 STAP2 STARD4 STMND1 STOML1 STRA8 STS STX10 SUGCT SULT1E1 SUOX SUV39H1 SVOP SYCP3 SYNPO TACSTD2 TAP1 TAP2 TAT TBC1D16 TBCEL TCEA3 TCIRG1 TDRKH TEAD4 TECR TES TEX14 TEX38 TFPI2 TFR2 TG TGFB3 THBD THBS1 THEMIS2 THRSP TIGAR TIMP1 TIMP3 TINAG TINAGL1 TIPE1 TKFC TLE4 TLR7 TM4SF1 TM4SF5 TM7SF2 TMEM106A TMEM171 TMEM176B TMEM187 TMEM220 TMEM243 TMEM25 TMEM256 TMEM50A TMEM63B TMEM86B TMPRSS6 TNC TNFAIP3 TNFRSF12A TNFRSF6B TNFSF13B TOMM34 TOP1 TOR3A TP53I13 TPK1 TPM4 TPPP2 TPX2 TRAF3 TRANK1 TRAPPC9 TREM1 TREX1 TRIM14 TRIM34 TRIM38 TSPAN3 TST TTC38 TTC39C TTC9 TTPA UBA7 UBAP1 UCP2 UGDH UGT1A1 UGT1A3 UGT1A4 UGT1A6 UGT2A1 UGT2B7 UNC13C UPB1 UPP1 UROC1 USP18 USP2 VASH1 VAT1 VCAN WARS1 WBP1 WDR6 XAF1 XK XYLB YBX2 YPEL3 ZBP1 ZFP36 ZFP42 ZNF473 ZNF652 ZNF775 ZNFX1
Column: jvi.00415-23-s0002.xlsx-Liver_-_2_dpi_vs_Uninf-Supplementary_Table_3

Genes (410): A1BG AADAT ABCA10 ABHD1 ABHD14B ACAD10 ACAD8 ACADL ACAT1 ACOT7 ACP6 ACSM3 ACSS2 ACSS3 ADHFE1 AEN AFMID AIF1 AIF1L AKR1C3 ALB ALDH1A1 ALDH1L1 ALDH1L2 ALDH2 ALDH6A1 ALLC ALPK3 ANO1 ANPEP ANXA2 AOX1 APBB3 APOH AQP8 ARHGEF26 AS3MT ASPH ATP11C ATP8B3 AUH BAX BBOX1 BCL2L1 BCL2L14 BCL2L15 BCO1 BCO2 BZW2 C1QTNF12 C3 C3AR1 C4BPA C4BPB CA3 CABYR CACNA1C CALCOCO1 CAPG CASQ2 CAT CC2D2A CCNG2 CCNI CD5L CD74 CD79B CD82 CD99 CDC6 CDKN1A CDT1 CERS6 CFD CFH CFI CHGA CHI3L1 CHIA CIAPIN1 CIITA CILK1 CIMIP4 CKAP4 CLEC4A CLEC4D CLEC7A CLEC9A CLIP3 CLK4 CMBL COL18A1 COL4A6 COPZ2 CPXM1 CR2 CRIP3 CRTAC1 CRYAB CSAD CUX2 CXCL12 CYP2E1 DAO DBP DDO DECR1 DHCR24 DHCR7 DIO1 DLEC1 DNAJC12 DOCK11 DPYD DRAM1 DUSP15 DUSP26 DYNLRB2 EBF4 EBP ECM2 EGFL8 EIF4A1 ERI2 ETNPPL EXTL1 F12 F8 FABP5 FADS1 FADS2 FAM107B FAM76B FBN3 FDPS FETUB FGF12 FGGY FGL1 FH FKBP9 FMNL2 FMO1 FN3K FOSL1 FOXA2 FOXO4 GALNT13 GAMT GAS2 GATM GCAT GHR GLT1D1 GLUL GLYCTK GPNMB GPR31 GRIA3 GRIK2 GRIP2 GRK4 GRTP1 GSAP GSTA1 GUCA2B HBEGF HERC3 HHIPL1 HHIPL2 HIBCH HIVEP3 HMGCS1 HOPX HRG HSBP1L1 HSD11B1 HSD17B14 HSD17B2 HSD17B4 HSF5 HYI HYKK ICAM1 ID1 ID3 IDH1 IDUA IFI44L IFI6 IFIT2 IFIT3 IFT172 IFT80 IGDCC4 IGF2 IGFBP2 IL15RA IL18BP IL6R IRF6 ISG15 ISG20 ITGA2B ITIH1 ITIH5 ITPR2 IZUMO4 JAML JCHAIN KAT2B KCNC4 KCNJ2 KLF12 KLHL24 KMO LGALS3 LGALS3BP LGR5 LIPC LRBA LRP4 LRRC23 LSS LTC4S LURAP1L LYG2 MAB21L3 MAFF MAP1LC3A MARCKSL1 MBNL3 MCM2 MCM4 MCM5 MERTK MID1IP1 MIMS2 MMP11 MMP3 MMUT MPP3 MPZL2 MSMO1 MST1R MYLK4 MYO9A MYOZ1 MYOZ3 NADSYN1 NANOS1 NCMAP NDRG1 NEBL NFE2 NNT NOTUM NSDHL NTAN1 NTRK2 NUP210 NUP210L ODAD2 OSGIN1 P2RX4 P4HA2 PAH PANK1 PARM1 PCCB PCK1 PCMTD1 PCTP PDK1 PDXP PECR PEMT PER3 PFKFB1 PHKB PHLDA1 PLA2G2D PLAUR PLIN2 PML PNPLA7 PON1 PON3 PPIC PPM1K PPP1R3C PROC PRODH2 PRR16 PRSS33 PRSS53 PSAT1 PTGES PTGR1 PTGS1 PTK6 QSOX1 RAB17 RAB26 RAB40B RAD51 RALGPS2 RARRES1 RASL11A RBBP9 RELB RENBP RGN RGS6 RHBG RMND5A RND2 ROBO1 RPS2 RPS3A RSAD2 RYR2 S100A4 S100A8 S100A9 SC5D SCD SDS SEBOX SELENOP SERPINA6 SERPINE1 SERPINH1 SGK1 SH3BGRL SHBG SLC12A1 SLC13A3 SLC15A1 SLC16A10 SLC17A9 SLC22A1 SLC22A16 SLC2A11 SLC2A6 SLC35D1 SLC38A3 SLC51A SLC5A6 SLC7A9 SLCO1B3 SLCO2A1 SLCO4A1 SLX4 SMARCB1 SMIM19 SNRPA1 SOD1 SOX5 SPATS1 SPEF2 SPOCK1 SPP1 SPRYD7 STAR STARD4 STIP1 STS STX10 SUGCT SUOX SYCP3 SYNPO TCEA3 TCIRG1 TFRC THRSP TIGAR TIMD4 TKFC TLR10 TM7SF2 TMEM176A TMEM176B TMEM220 TMEM243 TMEM92 TMPRSS6 TNFRSF12A TOMM34 TREM1 TRIM6 TRPM2 TSHZ2 TSPO TTC39C TTC9 TTPA TTR TUBA4A UBA7 UGT1A6 USP18 VPS13A XAF1 XPC YBX2 ZC2HC1A ZFHX2 ZMAT4
Column: jvi.00415-23-s0002.xlsx-Liver_-_4_dpi_vs_Uninf-Supplementary_Table_3

Genes (156): ABCC11 ACAA1 ACAD10 ACAT2 ACOX2 ACSS2 ADAMTS4 ADGRV1 ADM AKAP12 AMT ANXA9 AOC1 ARID5B ARL4D ATAD1 ATP6V1C2 B4GALT5 BCKDHB BCO1 BCO2 C7 C8A CASP8 CAT CCL19 CCN1 CD274 CD40 CDHR4 CDKN2AIP CFLAR CLDN1 CLK1 COL16A1 CPPED1 CR2 CRYBG2 CXCL9 DCTPP1 DDX3X DHCR24 DHCR7 DIO3 ECI1 ECM2 EDN1 ELL2 FBP1 FGGY FGL2 FNBP4 FOXRED1 FSIP1 FTCD GABBR1 GADD45B GALT GBP5 GCAT GOT1 GSTA1 GSTK1 HAO1 HAO2 HAVCR2 HERC5 HPD HSPA1A HSPA6 IDO1 IFI44L IFIT2 IGFBP5 IL15RA IL33R JADE2 KCNAB2 KCNJ15 KIF5C LAYN LIF MAOB MARCKSL1 MCM2 MCM3 MCM4 MCM5 MDH2 MDM4 MLKL MPV17L MTFP1 MTHFD1 MVD NDRG2 NIPSNAP1 NMI NR1I3 NR4A1 NR4A3 NXPH4 OSM OSMR PARM1 PARP3 PCYT2 PDXP PFKM PGLYRP2 PHACTR2 PHB1 PLIN5 PMAIP1 PNPT1 POLE PRKD2 PRXL2B PTGS2 PTN QDPR QSOX1 RAD51 RBMX2 RGS1 RGS16 RIPK1 RRM2 RSAD2 RUBCNL SAT1 SCCPDH SEC14L2 SELENBP1 SLC10A1 SLC15A3 SLC22A16 SLC25A10 SLC2A12 SLC7A9 SOD2 SPRY3 SPSB1 ST6GALNAC6 TACSTD2 TEX14 TEX38 THBS4 THRA TKFC TNFRSF6B UBA7 UCP2 UGT1A1 UGT1A3 UNC13C
Column: jvi.00415-23-s0002.xlsx-Liver_-_2_dpi_vs_4_dpi-Supplementary_Table_3

Genes (258): ACADSB ACSF2 ACTG2 ADAMTS4 ADCY3 ADSS1 AGO4 ALDH1L2 ALOX5 ALPL AQP9 ARHGEF26 ASGR2 ATF3 ATF4 ATL3 ATP10A ATP13A1 ATP2A1 ATP8B4 ATXN3 B3GALT2 BACE2 BATF2 BCAS1 BCL2L15 C2 CBLN3 CCL19 CD14 CD274 CD300LG CD40 CDC42EP3 CDH7 CDHR5 CDKN1A CDKN2AIP CGAS CHAC1 CHODL CLEC4E CMPK2 CMTR2 CNTN1 CNTNAP1 CRABP2 CREB3L1 CRYAB CTSB CTSL CXCL10 CXCL11 CXCL16 DAXX DDIT3 DGKG DHX58 DMXL2 DNAJA1 DNM1 DPT DRAM1 DTX3L DUSP15 EDARADD EIF2AK2 EMCN EMILIN1 EPHB2 EPSTI1 ESYT1 EXOC3L4 FAM111B FBLN5 FCER2 FCGR1A FGFR4 FOSL1 FOXO4 FOXS1 FRZB FSIP1 GABRG1 GADD45B GADD45G GALNT16 GBP5 GFPT2 GRK4 GSTA1 GTF2E1 HBEGF HERC5 HERC6 HMCN2 HMGB3 HSPA1A HSPB8 ICAM1 IDO1 IER3 IFI35 IFI44 IFI44L IFI6 IFIH1 IFIT2 IFIT3 IFIT5 IGSF8 IL15RA IL18BP IL1A IL27 IL3RA IRF7 ISG15 ISG20 ITGAD ITGB5 JUNB KCNE4 KIF5C KLF11 KNG1 LAYN LBP LGALS12 LGALS3BP LMNA LRRC20 LTBR MAFF MAP2K6 MARCKSL1 MDM4 MEFV MICA MIMS2 MOB3C MST1 MTURN MX1 MYOM1 NAALADL1 NAMPT NDRG1 NEFM NFIL3 NLRC4 NLRP13 NMI NQO1 NR4A3 NUPR1 OAS1 OAS2 OSGIN1 OSM OSMR P2RX5 PAMR1 PARM1 PARP10 PARP12 PARP14 PARP3 PARP9 PDLIM3 PHF11 PHF7 PLAUR PLEKHA4 PLIN4 PLSCR1 PML PNPT1 PPA1 PROX2 PRRG4 PRXL2B PSMF1 PTGIR PTPRD PTX3 PYGM RAB37 RGS1 RGS16 RHCG RIGI RNASEL RNF19B RNF213 RPS4X RSAD2 RTP4 SBNO2 SDC3 SDC4 SDCBP SERPINA6 SERPING1 SERPINH1 SGCA SLC13A5 SLC25A28 SLC2A1 SLCO4A1 SOCS3 SOD2 SOHLH1 SOX12 SPATS2L SRXN1 ST3GAL2 STAC2 STAR STAT2 TACSTD2 TBXA2R TCIRG1 TDRD7 TEAD4 TEX14 TFPI2 TFR2 TGM1 TGM2 THBS2 TINAGL1 TMEM106A TNFRSF12A TNFRSF19 TNFSF13B TNIP3 TNXB TOR3A TRANK1 TREX1 TSGA10IP TSPAN7 TTLL6 UBA7 ULK2 UNC13C USP18 VWCE WARS1 XAF1 XDH XRN2 YPEL1 ZAN ZBP1 ZFR2 ZNFX1
Column: jvi.00415-23-s0002.xlsx-Spleen_-_2_dpi_vs_Uninf-Supplementary_Table_3

Genes (250): ABCC5 ACE2 ACSS3 ACTG2 ADAM33 ADAMTS13 ADM5 AFMID AHSG AKAP5 ALDH1L2 ALDOB ALPL AMT ANKRD10 ANXA2 APOE APPL2 ARHGAP33 ATF4 ATP2A1 ATP6V0C ATP8B3 B4GALT3 BACE2 BPI CA4 CAPG CARMIL1 CCDC154 CCDC62 CCND2 CCT5 CCT7 CD28 CD300LG CD5L CDC42BPA CDH2 CDKL4 CDKN1A CFD CFH CHI3L1 CHID1 CIAO2B CLEC4E CLK1 CNTNAP1 COL15A1 COL21A1 COL27A1 COL4A3 COL4A4 COL4A5 COL4A6 COL6A5 COL7A1 CROCC CRYAB CSTB CTSB CTSL CTSZ CXCL12 CYP1A1 D2HGDH DCBLD2 DCUN1D4 DDAH1 DDOST DGKE DMD DOCK11 DPP3 DPP6 DPP8 DRAM1 EBF4 ECSIT EDA EDNRB EMG1 ENO2 EXOSC4 F2RL3 FABP5 FADD FAM221B FBXL2 FBXO40 FBXO6 FCGR1A FKBP4 FREM1 FRY FTL GABBR1 GABBR2 GARIN1B GATM GCNT4 GLUL GPC1 GPC3 GPNMB GPX3 GRIA4 GRIP2 GRN GRWD1 GTF3A HAUS5 HERC3 HMCN2 HSP90AB1 HTR6 ICOS ID1 IFI6 IFIT3 IFITM5 IFRD2 IGFBP4 IL18BP IRF7 ISG15 ISG20 IZUMO4 JOSD2 KCNMB3 KEL KIF5C KIFC2 KNG1 LENG8 LEPR LGALS12 LGALS3 LGALS3BP LGALS4 LPCAT3 LRBA LTBP1 LTBP4 MAB21L3 MACF1 MATN3 MCEMP1 MDH2 MMP14 MOGS MON1A MPP3 MROH1 MRPL18 MRTO4 MSS51 MST1 MTFP1 MX1 MYH11 MYLK MYO9A MYOM1 NCLN NEB NLRC4 NPM3 NTMT1 NUPR1 OAS1 OXLD1 PAMR1 PCED1A PDXK PGBD1 PGBD5 PHB1 PHGDH PIGT PIPOX PLEKHA4 PLPPR3 PNMA2 POLR3H PPP1R14B PRDX1 PRMT5 PROX2 PRSS53 PSMD3 PSMF1 PYROXD2 RAB8A RBFOX1 RBM3 RDH5 REC8 RELN REM2 RETN RHCG RPN1 RSPO3 RUVBL1 RYR1 S100A1 S100A8 S100A9 SAP25 SDC4 SERPINA6 SERPING1 SERPINH1 SIGLEC11 SLC13A5 SLC1A3 SLC1A5 SLC25A36 SLC29A1 SLC34A3 SLC38A5 SLC39A3 SLC3A2 SLC5A11 SORBS1 STARD9 STIP1 TMEM176A TMEM208 TMOD4 TNFRSF12A TNFRSF13B TNFRSF25 TNXB TOMM40 TPM1 TREX1 TSPOAP1 UBE2S ULK2 UROC1 USP18 VAMP1 XAF1 XPC YIF1B ZBED5 ZNF34
Column: jvi.00415-23-s0002.xlsx-Spleen_-_4_dpi_vs_Uninf-Supplementary_Table_3

Genes (261): ACP5 ACSF2 ADAMTS9 AIDA AMT ARHGEF26 ASAP3 ATAD1 ATF3 ATL3 ATP10A ATP13A3 ATP5F1D ATP8B4 ATXN3 B3GALT2 BAD BBS4 BCL2L14 BDH1 BICC1 BIRC3 BLTP1 CAPN3 CASP8 CCDC154 CCNL1 CD274 CDCA3 CDHR4 CDK2AP1 CDK3 CDKN2AIP CGAS CHP2 CLDN1 CLEC9A CLK1 COL12A1 COL6A5 COL9A3 CPZ CSRNP2 CUL9 CUTA CXCL10 CXCL11 DDX28 DDX5 DENND6A DMXL2 DNAH17 DNAJC13 DRAM1 DTD1 DUSP15 DUSP23 DYSF EEF1B2 EEF1G EEFSEC EIF2AK2 ENG EPHB2 EXOC3L4 FAS FCGR3A FCHSD2 FERMT2 FKBPL FOXF1 FOXS1 FSIP1 FZD5 GABBR1 GBP5 GFPT2 GHSR GLS GMDS GPR63 HAVCR2 HBEGF HCN3 HECTD2 HERC3 HERC5 HERC6 HIGD2A HPS5 HYDIN HYKK IDO1 IFI44 IFI44L IFIT2 IGFN1 IL10 IL15RA IL1A IL1RAP IL20RA IL27 IL6 ISLR ISM1 ITSN1 JAK2 KCNAB2 KCNE4 KCNG2 KCNJ8 KHDC4 KIAA1217 KIF27 KISS1R KRT8 KYNU LAYN LCAT LENG8 LPCAT3 LTBP4 LYRM4 LYSMD2 MACROD1 MARCHF1 MARCHF2 MATN4 MDH2 MDM4 MFNG MICA MIER1 MIF MLKL MORC3 MRPL18 MRPL2 MSH4 MSS51 MTFP1 MYBL2 MYOF NAMPT NAPB NAV3 NCOA7 NDUFA8 NDUFV1 NEB NECAB2 NEDD4 NFKBIZ NKX3-1 NPHP3 NQO1 NR4A3 OAS2 OPTN OSM OSMR PARP14 PARP3 PARP9 PCGF5 PDZD7 PELI1 PHACTR4 PHB1 PHF11 PHGDH PHLPP2 PIEZO2 PLA2G4A PMAIP1 PNPLA7 PNPT1 POLR3H PPEF2 PPL PPP1R14A PPP1R14B PRELID1 PRMT5 PRPF39 PRRG4 PRXL2B PYGM RASSF8 RBM3 RCN3 REC8 REM1 RGS1 RIC1 RICTOR RIGI RIMKLB RIPK1 RNASEH2C RNASEL RNF213 RSAD2 RSPO3 S100A4 SAT1 SETX SLAMF6 SLC25A28 SLC7A2 SNX16 SORCS1 SPARCL1 SRSF5 SSR2 ST6GALNAC6 STK38L STRADB SUPT20H SVEP1 SYNE2 TAB2 TACSTD2 TBXA2R TDRD7 TEX14 TIMM17B TMEM106A TMEM109 TMOD4 TNFRSF13B TNFSF10 TNFSF13B TNIP3 TPI1 TRIM34 TTLL6 TUBA4A TUBB TUFM TUT7 TXNDC16 UBA7 UROC1 USP18 USP25 VAMP1 VCPIP1 VEGFA VWCE WFDC3 WWOX XPO1 ZBP1 ZCCHC2 ZFC3H1 ZFP62 ZNF276 ZNF34 ZNF775
Column: jvi.00415-23-s0002.xlsx-Spleen_-_2_dpi_vs_4_dpi-Supplementary_Table_3

Paper: PMC10308945
